Paper: PMC8252845 (part 38 of 57)
Gene lists read by software from the paper's tables and supplementary files (Rummagene). Names were converted to human gene symbols, whatever the organism studied; row order is not kept.

Column: mmc5.xlsx-TotalGO-Unnamed_334
Caption: Multimedia component 5
Genes (200): SMURF1, CXCL12, GSK3B, DRD1, CXCL8, PDHA1, VIM, ATR, IL13RA1, P4HB, LDLR, NR4A3, RAD21, MAD2L1, BMPR2, FZD6, ESR2, ANG, BCL10, AR, IRAK1, PTK2, WT1, LIN28A, CREBZF, CHUK, CXCR2, EYA1, FZD5, MDM4, AKT1, SPRED1, ABCA1, SERPINI1, LRRFIP1, NKX3-1, TP63, FBN1, TCEAL1, LOXL2, ITCH, FOXE1, DVL1, WNT4, TAB3, MGST2, PTP4A3, NFATC2IP, RAB13, GATA6, CARD11, SOD2, BAX, KLF15, STAT5A, POMC, CHRM1, CD274, HIPK3, RASSF5, FGFRL1, RUNX3, NFYC, BCL2L11, MAP3K1, TACC1, ERCC2, PTHLH, SAP30L, PBX2, RAC1, PRDX3, DDAH1, CLU, GLI3, DLL1, MAPK8, ACTG1, VEGFC, COX18, DAB2, REL, ELMO2, KLF4, ZAP70, TCF7, TP73, DKK1, EMP3, ACKR3, WNT1, SIRT6, CRKL, TFF1, KMT5A, RBBP4, ADRB1, PIK3CG, CAMK2G, WDR37, NOS3, CXCL5, CLDN1, IRF4, NF1, NCOR2, TBK1, TRIM11, ATF3, PRKAA1, TCF21, CDK2, DLC1, CCRL2, JARID2, ZNF254, MAP2K3, PCBP2, CCNG1, TP53INP1, FLOT1, JUN, TNF, MBNL2, ATG4A, UBR5, SRSF11, KCMF1, NFIA, OLR1, HOXD8, SMAD4, FGFR1, FGFR2, NR4A2, DMAC2L, MAOA, RFX6, SEC24D, CYLD, LGR4, MXI1, PAX6, MAF, RPS6KA4, CYP19A1, SATB1, MAGI2, ADAMTS9, IGF2, UBA7, MYC, TM6SF1, CROT, TGFBI, MGMT, DAPK3, RNF43, LCOR, HOMEZ, CASR, POU2F1, HUWE1, DAXX, RASSF2, MUC1, ATG4C, PPP1R10, ENG, NPTX1, TIMP3, PTGER4, KBTBD2, CAV1, LIMK1, ETS1, SNAI3, NR1H3, CCNA2, MRE11, NFIB, SKI, ITPR1, PPIB, RAN, TGFBR1, PADI2, RAB12, NLK, AGO4, SYK, EIF4A2, KSR1, GREM1, SP1, YES1, EIF4A1, CDK3, MCM3, FXN

Column: mmc5.xlsx-TotalGO-Unnamed_335
Caption: Multimedia component 5
Genes (200): SIRT7, BTG2, HOXA1, NFIA, TTF1, SMAD4, GALNT7, PICALM, RAN, DNMT1, ITCH, JAK2, IRS2, MECP2, HAS2, MUC1, MTAP, MEF2C, SMAD1, AKT2, DUSP10, XPA, CXCL8, ANK3, ACVR1B, BMP7, APP, SPRY3, MTFP1, ZFPM2, PTK2B, SDHD, ZEB2, COL3A1, METTL3, RORC, MAP2K3, HDAC2, CLOCK, CYC1, KLF4, IL25, PKNOX1, OLR1, NR1H4, RBFOX2, SPRED2, MTDH, TNFAIP3, ICOSLG, VEGFA, STAT5B, PAX3, PTPRF, FGA, KDM5B, STAT5A, BMPR2, FGG, KLF15, IRF4, SRC, LGR4, PTTG1, EPHA2, CREB1, SLC6A3, CRKL, FOXE1, BMI1, CCR6, TRAF6, TNFSF12, HNF4G, UBE2N, CEMIP, RNF123, ITGA9, SKP2, ERBB3, POLR1H, TYMS, SEMA4D, PRKCZ, MAP3K1, SOCS2, UBQLN1, MITF, ADCY9, FMR1, SELE, SMARCA4, VAV3, TCF21, CD276, LAMP1, FOXO4, GSK3B, CREB5, PIK3CD, GDF5, TGFBR1, FASTK, CRTC1, RAB5A, GRM7, TERF1, WNT3A, TERT, RHOA, LIN28B, PDCD10, TSPYL2, LRRFIP1, HIF1AN, FGF8, FKBP1B, AR, ROCK1, TRIM24, PTCH1, KDM4A, TP53INP1, RUNX2, ABCA1, TNFRSF11A, IKBKE, AXIN2, ING1, WNK1, ANG, COL5A1, TLR4, CYBB, CDKN2A, PTP4A3, ZBTB11, MAP3K14, PRKDC, ITGB3, SMURF1, TBC1D2, S100A8, BACH1, MYLIP, MMP1, JMY, SATB1, RHO, EN2, YES1, TRIM8, PRMT5, LCOR, PLAG1, HSPA1B, CPEB1, CCR1, PDGFA, ATG7, PADI2, RPL11, CDKN1A, MAP3K7, SOX6, STK11, BAG1, NPC1, FHIT, ELN, NRF1, RAB15, STAT6, CDC14A, IGF2BP1, HMGB1, PPM1A, STX16, XIAP, NR0B1, PDE4B, RAD21, TP53BP2, LDHA, TOB2, CXCL12, GATA3, CROT, GSTP1, ATF6, HDGF, FOXO1, ILF3, MAFB, ZNF28, CYLD, HDAC1, AGO1, RICTOR, CHD4

Column: mmc5.xlsx-TotalGO-Unnamed_336
Caption: Multimedia component 5
Genes (197): ZNF217, UBE2N, ESRRA, MEF2C, JUNB, IDH1, ROCK1, PATZ1, RB1, LATS2, AGPAT2, DYRK1A, CASP8, MACC1, CCN2, PRKCD, PPM1D, MYO10, PPP1R10, RELA, ETS2, COL5A3, IL17A, ESR1, HSPA1B, MXI1, ITGB1, TFAP2A, MTTP, IGF1, HNF4G, PLS1, YWHAZ, MRGPRF, MGST2, SFPQ, SKI, ARL6IP5, KREMEN2, TAB2, ZNRF3, IARS1, PRDX3, CDKN1C, SMAD3, RAB23, TGFB2, CDKN2B, FHIT, SNCA, MAP2K7, DYRK2, BAMBI, WNT7A, EIF4A1, MTSS1, SPIN1, CTNNB1, HMGB2, RPL11, CARM1, NR4A3, CCL5, TAF10, MAFB, TLR3, SPHK1, E2F1, ATF3, BTRC, SOX6, BRCA1, XRCC5, TRADD, DDIT4, NFIA, SLC33A1, BCL2L11, TNFAIP3, CD44, BTK, TGFBR2, SERPINI1, SRGAP2, HELLS, PSME3, FGF7, PPP1CC, MAF, SLIT3, IKBKE, TBC1D2, TBK1, PTPN11, RUNX1, ANXA2, DPYSL2, IGFBP3, E2F2, YBX1, MET, RAB12, UBE2C, TNFRSF11A, TRIM11, ITGB3, WT1, AR, MAP2K3, E2F5, EIF4A2, GPC3, THRB, IMPDH1, CNR1, BMPR2, EZH2, RFX6, CCL7, GNA13, IKBKB, APAF1, RAB14, DAXX, PGR, MEF2A, SERPINB9, FOXN3, LDLR, COPS5, IFIT2, GATA3, FOXO3, TRAK1, CHRM1, SHANK2, TP53, FGFR1, SPRED1, BMF, PTCH1, ERBB4, KLF4, HMGA1, HK2, RABEP1, ANXA1, CSF1, H2AX, BAX, FSTL1, EDN1, SCAI, ING5, MALT1, ARHGEF19, PADI2, ADAMTS9, BMP2, ING1, FMOD, DNMT3B, KLF13, BCL10, SMAD4, SMARCA4, PRKD1, ARHGAP26, STK11, TSPYL2, YAP1, BTG2, PICALM, S100A9, RAD52, NCSTN, ARHGEF2, PTPRD, PBX2, JUN, FKBP1B, MYLK, MASTL, BMP7, NOS3, PAX3, COXFA4, ADAR, RHO, ERCC8, HDAC6, POU4F2, ATF6, PIM1, RDX, NF1, ATF4

Column: mmc5.xlsx-TotalGO-Unnamed_337
Caption: Multimedia component 5
Genes (200): UGT2B15, TNIP2, NPTX1, APOA5, HDGF, PDGFB, RHOC, RUNX2, PAK2, XRCC5, HK2, BNIP2, ANO1, RAD23B, TPM1, RERE, HAS2, IARS1, BACE1, NCOR2, PPP1R10, WT1, CD1C, EDN1, SLC7A6, ERBB4, HNF4G, MRE11, CYC1, SMAD3, SNCG, FBN1, TNF, ATG4C, SATB2, SYK, SMC1A, RPL11, IRS2, SEL1L, CCN2, TP53INP1, FOXE1, PTGER4, HDAC1, NRP2, RAX, SOX5, MBNL2, KSR1, SIX2, TGFBR1, CHUK, IRF5, HSPA1B, ELOVL1, PAK4, ING4, IL25, IER2, CIAPIN1, E2F1, PRKCD, PDE4B, KLF4, ARHGAP12, BRMS1, NR4A2, METTL3, PBX3, JAK2, FOSL1, ARNT, AXL, NTN4, BMAL1, CEMIP2, STOML2, HMGB2, MAP3K14, HOXA9, FOXQ1, PPM1A, CBX4, AR, JAK3, CEMIP, POSTN, TRAK1, NEO1, PTK2B, HMGB1, LPL, SPRY1, HSPA8, PPP1CC, FURIN, PTP4A3, NRAS, CTNNB1, CD274, RCAN1, CARHSP1, ZNF493, PRDX6, NTRK3, RAB11FIP2, BAMBI, DAPK1, CASR, SOX6, PSAP, RAB23, MAD2L1, MTHFR, SOCS2, REL, TERT, IRF2, PDGFA, MCM2, DMD, VIM, RFX6, APP, PTBP3, PLK1, AGTR1, RNF2, BTK, NR1H3, HDAC8, HIF1AN, TRAF3, ID1, ADAM9, TSEN15, PCGF2, CACNA1C, INPP5D, CDK19, ALK, CARD10, NTRK2, COL3A1, PTPN14, TAF9B, CCNA2, TJP1, NCOA3, PRKAA1, JUN, CKAP5, PRKCH, PRKD1, RARB, BCL2, TLR4, DVL1, TBXA2R, SPIN1, BASP1, BMPR2, ITGA5, CCNL1, DRD1, ITGB1, BCL6, FOXJ3, TFAP2A, FOXM1, AMFR, MEF2D, DNM1L, ICAM1, MEN1, NLN, FOXP3, RASSF2, FASTK, JARID2, BMP2, UHRF1, STAT5B, MAP2K1, BID, PTPN1, PGR, MTA1, PRKACB, RORC, XRCC2, CSNK1A1, CYBB, PPARA, DICER1, LHCGR, CXCL8, BNIP3, EGFR

Column: mmc5.xlsx-TotalGO-Unnamed_338
Caption: Multimedia component 5
Genes (196): BMPR1B, E2F1, SATB1, MXI1, CLU, ADAR, QKI, IGF1R, PCGF2, TGFBR1, KDM2B, CXCR4, PBRM1, SLC31A1, SH2B1, STAT6, PRKCH, MET, TAB3, KLF4, FCGR2B, PURA, WNT7A, FBXW7, BMAL1, KLF15, SETDB1, CYLD, BMPR2, KREMEN2, ARID2, DNMT3B, SNAI2, FAF1, SRC, MMP14, ADAM9, SOD2, PHF14, RAB12, HOMEZ, CXCR2, CRTC1, HDAC9, KDM2A, SOCS1, PROS1, EPHA2, GADD45A, ZNF493, WNK1, BCL2, ID1, FBN1, TET1, SRGAP2, BMI1, ATR, RTN4, TCEAL1, HNF4G, VCAN, EYA1, NR4A2, ITGB3, ABCB1, NR2E1, PROX1, CDKN1A, PTX3, TOPORS, BMP2, GABARAPL1, NR4A3, MMP1, SPIN1, CDK16, PTK2, DNMT1, PCNA, CCL5, PA2G4, PRKAA1, FOXP3, CDK1, ANXA2, H2AX, ZBTB11, PRKD1, RUNX2, JAK2, MYC, BGLAP, STIM1, FOXP1, AIFM3, ANGPTL4, PTP4A3, FMR1, GNAI3, SKP2, HMGA2, BRD7, ATG5, IFI27, IFT88, STAT5A, ERBB2, REL, RET, AR, BCL11A, NUMB, TSPYL2, SIAH1, CSF1, AKT2, ACSL1, NR3C2, SECISBP2, TBXT, SLC7A6, YES1, PRKCD, ITGA5, ERBB4, MAPK9, GAS1, BAMBI, ZFPM2, ATF3, TRAF7, WNT1, LSP1, POSTN, TFEB, MRGPRF, RBBP4, DEDD, ESRRA, SEMA4D, PLAG1, DHFR, THRB, BUB1, RNASEL, ZNF217, IRS1, CSNK1A1, KLF11, BTK, FOXM1, NOTCH1, CTBP1, PAK4, PRDX3, SNCG, PPARGC1A, SLIT3, CRKL, SHC1, TNKS2, SPRY4, HDAC6, FOSL1, PRP4K, CASR, STAT1, RARB, PPM1D, RPS6KA4, HNRNPK, INTS6, RASSF2, RNF183, ATG4A, RHOA, SYK, RAB11FIP2, PPP1R10, BID, ETS1, TNFSF11, MITF, MAF, DYRK2, IFNB1, DUSP10, HPGD, INSIG1, SSX2IP, CSF1R, TNK2, RAB15, ICOSLG, CKB

Column: mmc5.xlsx-TotalGO-Unnamed_339
Caption: Multimedia component 5
Genes (196): INSIG1, SIRT7, ETS1, HMGA1, ABCC1, ZEB1, TOB2, TAF10, MAPK9, ABCB1, UBE2N, THRB, HNRNPK, RASAL2, TGIF1, NEO1, RELA, CPEB3, FOXP1, TLR7, SSRP1, SIRT6, GPNMB, RHO, TFF1, SMAD5, SREBF1, PLAG1, HOXA1, IFNB1, FSTL1, MECP2, FGFR2, SIVA1, CAPRIN1, EZH2, TNK2, ARHGAP26, FADD, ALOX5, PTCH1, CHEK1, RICTOR, INHBB, CASR, KLF4, BRCA2, MALT1, ANXA1, CERS2, CASP8, RUNX1, SOX2, VLDLR, IFNAR1, FGF11, SMAD4, MYLIP, COPS8, CD40, CENPF, SMAD3, MMP9, CDK2, DDR1, RPTOR, NR4A2, ZBTB4, RARB, HDAC1, STAT5A, SPRED1, RASGRP1, NR1I2, PRKAA1, XRCC2, CARM1, GREM1, MCL1, SUFU, SOCS4, FXN, DLC1, FRAT1, GPC3, CARD10, SLC11A2, ZAP70, SET, SIX2, HOXB3, TNF, LGR4, MCM8, SAP30L, VEGFA, HDGF, IRS2, CCL20, FOXP3, MASTL, CSNK1A1, GSTP1, PPIC, IGF2BP2, DICER1, MSH3, SNCA, EMSY, PBX2, RAB13, AR, APAF1, DPYSL2, MAP3K7, TNFSF12, GATA3, FOXG1, CAMK2G, RNF43, RAB18, FGF8, PADI2, FGG, MTSS1, ISCU, GRIA2, PKNOX1, CRTC1, NR4A3, CD24, CREB5, SPIN1, FOXM1, YES1, MEF2A, NLK, TIA1, KDM5B, SMARCD1, PDE4B, MMP16, BMI1, PAX6, ZNF217, UBQLN1, DET1, MAP3K1, EYA1, HSPA1B, ERBB4, RBL1, TCF7L1, TDG, FAS, NCOA3, TTF1, IQGAP1, PPM1A, LDLR, RET, PTEN, CXCL5, HDAC6, IL13, PRKCD, ESR2, METTL3, TRADD, DKK2, FOXC1, ACSL1, BCL2L1, NCOA1, RAB14, TFRC, FOXO3, IMPDH1, ILK, SP1, TNFSF13B, HSPG2, BRAP, CYP8B1, BCL10, PIM3, FGF7, SNAI2, TCL1A, SPRY2, EIF4A2, ROS1, AKT1, SNX6, WDR37, RBAK

Column: mmc5.xlsx-TotalGO-Unnamed_340
Caption: Multimedia component 5
Genes (199): TGFBR1, SNAI2, FOXP1, SMC1A, VLDLR, ING5, SATB1, CCNL1, TP53INP1, CLTC, DDR1, TGFA, KLF12, BCL6, BNIP3, GPNMB, PPP1R10, CA2, HTR1B, COPS5, NRAS, COMMD1, ANXA1, RORC, YAP1, RNF43, CARM1, HMGB2, SPP1, LGALS9, ABL2, PLXNB1, ACSL1, RICTOR, ARHGAP19, MMP3, TERF1, FURIN, FUT8, PIAS3, TGIF2, MET, RFX6, PPP1CC, ULK1, HMGA2, UBQLN1, MAGI2, SNAI3, PPARA, SRCIN1, CRKL, TLE4, SMAD3, TCF7, TRAF7, MAPK7, INPP5F, IRF4, SLC11A2, PRKCB, CARD11, INSIG1, TBK1, CPEB4, COL5A1, MEN1, DAPK3, SYK, FGF11, NOD2, SPRY2, TLR3, ING4, XIAP, HMGB1, SPIN1, DAPK1, CAV1, FSCN1, BMPR1A, GRB10, TIAM1, CEMIP, NR0B1, PCK1, GPD1L, MAP3K1, SOX7, CDKN1A, SOD1, PTPN14, ITGB3, INPP4B, MTDH, VEGFA, AXIN2, TGIF1, SP1, ANK2, MMP9, FOXP3, SHANK2, EDN1, HIF1AN, HSF2, MALT1, TRADD, DDIT4, RAD21, GREM1, ID1, FOXN3, IL10, ESR1, SREBF1, SMARCA4, PAK1, EYA1, TLR7, KMT5A, MUC1, AGO1, JAK3, MRE11, KCNH1, MASTL, RERE, ANG, FOXE1, ARID1A, SATB2, PTCH1, TGFBR2, PRKACB, WT1, HSPA1B, LOXL2, NR2E1, TP73, CDK1, LEFTY2, SCAI, ECM1, TDG, ABCA1, FGG, PEA15, FASN, HNRNPK, PAX6, MAP3K12, EGFR, EXOSC2, EPHA2, RPL11, PCGF2, CDKN2A, AR, TRAF6, ETS2, NKD1, COL5A2, RELA, IL6, PTGS2, ABL1, ROBO1, CYP2U1, ATG7, PDCD10, NKX3-1, CCR1, SH3GL2, SIRT7, PKNOX1, ADCY9, GATA3, SH3PXD2A, ACTG1, GALNT7, GAS1, IRF9, HDAC6, MEF2A, PCBP2, JARID2, BNIP2, TERT, IMPDH1, SPRED1, CRTC1, IL34, INTS6, GNAI1, MAP2K7, S100B, JUNB, ERBB3

Column: mmc5.xlsx-TotalGO-Unnamed_341
Caption: Multimedia component 5
Genes (197): MN1, INPP5D, EN2, SLC39A8, SNCA, MAFB, HDAC8, RAD52, LEFTY1, RASSF2, VLDLR, CCL5, MTOR, SPRED1, PPIB, ATF3, HSPG2, TBK1, SOX5, LRRFIP1, DUSP10, IL6, IGFBP3, SMAD3, KDM4A, CYLD, BRCA1, WNK1, CARD10, ATG5, ARPC5, MAPK7, PLXNB1, FOSL1, IL25, VEGFA, NCAM1, ABL2, MYLK, NTRK3, E2F1, PCNA, DEK, PBX1, KSR1, PCDH9, IRAK1, TLR3, HNRNPK, NCSTN, CRKL, BAX, ILF3, FXN, ELF5, NPTX1, IGF1R, TRIM71, NCOR1, CLOCK, IFT88, PADI2, H2AX, ADAR, ABL1, SMAD4, DKK1, SLC22A7, S1PR1, PURA, PRKD1, AQP4, MUC1, ACTB, DTL, CXCR4, TAF10, NAIP, ARNT, TCL1A, SPDEF, NRF1, BID, GJA1, DNMT1, RORC, S100A8, CEMIP2, IGF1, LGALS9, EDN1, RTN4, CPEB2, NCOA3, MSC, GNAI1, RAD23B, CREB1, CD276, SOCS3, FRAT1, UPF2, PIAS3, TGFBR1, RFX6, RHOC, MAPK8, ATAD2, EPHA5, JAK1, FOXP3, SPIN1, CAMK2D, STC2, IRF7, ROCK1, RBBP8, BCL2L11, PSAP, RB1, ERBB4, TLE4, RAC1, LDLR, SIRT7, ISCU, RARB, SRGAP2, CDC25A, PPM1A, CDK16, JARID2, MITF, SNAI3, PTK2B, CDKN2B, NKX3-1, MAP3K5, TNFRSF11A, NLN, HIPK1, CXCR2, RNASEL, TRPS1, UBA7, CAMK2G, ATF4, ATG7, EMP3, JUN, HIF3A, FOXQ1, MGMT, IMPDH1, MAP2K3, BMP7, PPP1R10, CCDC88A, PAX6, MRE11, SMN1, HMGB1, INPP4B, MEF2C, PDGFC, SND1, SOX2, KPNA4, CPEB3, ING1, SPRED2, BMAL1, TSPAN14, CD40, SMAD1, GSK3B, KLF15, NPAT, HMGA1, ERCC8, ESRRA, PSMD9, EFNA3, NFATC3, COPS8, VEGFC, PBX2, RBFOX2, ECM1, DNM1L, CKB, MAGEA2, MAD2L1, MEN1, HOXA9, SKI, BMI1

Column: mmc5.xlsx-TotalGO-Unnamed_342
Caption: Multimedia component 5
Genes (194): ANXA1, TLR4, CCRL2, RHO, MEF2A, FBXO31, FOXC1, ATM, BMI1, S100A9, XIAP, SOX2, VEGFC, NPNT, UBE2C, ALK, ELAVL1, BASP1, PTGER4, LIMK1, XRCC5, SMAD4, FAF1, GSK3B, IRF5, MCM2, PLAU, FOXO3, PDGFA, HPGD, TNF, LHCGR, HMGB2, ERBB4, ITCH, FOXO1, HIF1AN, TBXT, CTNNB1, MASTL, RTN4, IGF2, RERE, BMP7, EYA1, FASLG, ATG5, MED13, IKBKB, MEN1, IRS2, TRAF3, NCOA1, ATG4A, MCM3, IFI27, IL25, FBN2, XPA, TTK, DLC1, ZNF561, MYCBP, LRRFIP1, IRF7, PTCH1, SLC11A2, SOCS3, FGFR1, YWHAZ, JAK2, FOXE1, ESR1, DNMT3B, ZIC3, BSG, SLC6A3, YBX1, SCO2, MAF, NTRK2, FKBP1B, IL34, WWP1, MAP3K9, FCGR2B, CDKN1C, CDK1, PIK3CG, RORC, ETS2, ADAR, PTPN1, PTP4A3, CDH2, CIAPIN1, WNK1, TERT, LEF1, CAMK2G, TNFSF13, ABCA1, KDM2B, TGFB2, ETV1, KDM4A, IGFBP3, SHANK2, CCL5, TP73, AIFM3, MDM4, PLK1, ARIH2, HMGA2, E2F1, CYP2U1, LATS2, FZD7, IFT38, TAF9B, MAP3K14, TET1, NRF1, HMGB1, MPL, RUNX3, NCAM1, RXRA, CDKN1A, STAT5B, ESR2, GLUL, STK11, FOXQ1, PTPN11, PDGFB, RHOA, RHOB, PRDM1, ROCK1, POLE3, COPS8, MTOR, FSTL1, PRKCZ, TRIM32, IRF2, CASP8AP2, NLK, S1PR1, VAV3, PBX3, EZH2, FOXN3, PCK1, NR3C2, CYP7B1, PRKAA1, BCL7A, RECK, GATA3, MTDH, NOS3, BAMBI, TAF10, SMAD3, FRZB, CEBPB, CDC40, PBX2, ABL1, IQGAP1, DDR1, FOXG1, COL10A1, BMP6, DMD, GDNF, JAK1, MAPK8, MAP2K1, HNRNPK, TBK1, LLGL1, COL4A2, PRKD1, SMAD1, GPD1, FMOD, FLOT1, MBNL2, ARNT, CASP3

Column: mmc5.xlsx-TotalGO-Unnamed_343
Caption: Multimedia component 5
Genes (192): STK11, RELA, AKT1, SERPINI1, IRAK1, QKI, ANK2, IMPDH2, CSF1R, ANXA1, PRDM1, IKBKE, PEA15, GRM7, YBX1, DNMT3B, EZH2, PDLIM5, APOA5, VCAN, BCL2, PPARA, ELF4, NOTCH1, MEIS1, SAP30L, PA2G4, PIK3C2B, COPS6, PPP1CC, RBL1, FBN1, TLE4, JAK2, ROS1, WWC1, TOPORS, PKIA, RAB15, CEBPB, STAT6, MALT1, SEMA4D, CPEB1, BCL11A, CD44, FOXO4, KLF12, PURA, FRZB, PIK3CD, FOXE1, MYB, GATA6, ABL2, BTRC, MTDH, MED13, HIF1A, BIRC5, RPS6KA4, IRF2, ID1, ARID1A, FZD6, UBA7, HSPA8, JPH2, TBXA2R, CXCL12, TRAK1, SREBF1, MAP3K1, MAD2L1, CD24, TSPYL2, TFAP2A, ACTB, GLI3, INPP5D, MAP2K7, SNCA, MAPK7, RARB, ESR1, E2F1, NKD1, PLK1, NEO1, JUN, ZFYVE9, SYK, CDC42, STOML2, KDM3A, FGFR2, NFIB, HNRNPU, NR4A2, RYR3, GPNMB, DNMT1, AKT2, DDR1, COL4A2, FOSL1, FXN, BCL2L1, MTA1, TNFSF13B, SIRT6, HMGB2, GPR85, MAF, ARHGEF19, CLOCK, FOXJ3, ITGB1, MAP4K4, RET, LIN28A, ULK1, SOCS4, MAP3K14, CSF1, UBQLN1, TP73, PRKD1, PRKAA1, CDX2, EIF3A, CCL7, RPS7, EDN1, EGF, PSAP, CXCL10, INHBB, ACTG1, SKI, NAIP, SMURF1, RICTOR, GREM1, DEFB4B, MAGI2, ECM1, TNKS2, EPHA5, NR1H4, CXCR2, CCN1, JAK1, FOXP1, TBXT, KMT5A, RBBP4, TFEB, TAF10, GDNF, IL17A, PTTG1, IFNB1, MTA2, PPM1A, FGFR1, WDR37, PROX1, STIM1, PRKCD, PSME3, IL6, COPS8, IGF2, TERF1, PADI2, ETS1, SATB2, SMAD4, KDM2B, FOXM1, FASTK, RAB11FIP2, PROP1, PDGFA, KDM4A, NR2E1, MEN1, TCL1A, ALK, PDGFB, PAPPA

Column: mmc5.xlsx-TotalGO-Unnamed_344
Caption: Multimedia component 5
Genes (196): STAT6, PTCH1, PIM3, CSF1, KLF12, FKBP1B, TREM2, ADCY6, IL12A, TET3, BRCA2, HDAC1, MTDH, IL6, RPS6KA4, ROCK1, STIM1, CALCR, EI24, LASP1, FGFR1, HDAC9, PROP1, FAS, ALK, HNRNPA1, NET1, TCF4, TCF7, PRKAA1, CCRL2, ESRRA, RAD50, SNX6, GPNMB, ABL2, XRCC5, MUC1, AGPAT2, TFAP2A, FOXG1, RAD23B, FGFRL1, BMP7, IARS1, SHC1, BCL2, ADRB1, TBC1D2, CCR6, BAMBI, SPRY2, SIAH1, RAB13, DPYSL2, MYADM, PRDX3, ARID1A, RBBP4, PRKCH, VDAC1, PLK1, MECP2, SSRP1, RAN, TOPORS, HSPA1B, TLR3, SHANK2, TNIP2, EIF3A, PPM1A, COPS8, CXCR2, TP53INP1, LGALS9, GSK3B, DAXX, TAB2, MEF2D, JMY, WNT1, ZEB2, SLC11A2, ELF5, ITGB3, ATG16L1, PBX1, ARF4, HMGA1, FGF7, UBR5, IL10, SRGAP2, MSH3, RAB12, CARM1, ACTR2, ARL15, VSIR, PIK3CD, ACKR3, ITGA5, VEGFA, CXCL2, SNCA, RHOBTB1, CDC14A, RAD21, IL6R, YBX1, TGFBR2, HDAC6, IRS2, MXI1, XRCC2, COL1A2, TRAK1, SYK, TNF, GREM1, PRDM1, HOXB3, MAPK9, TLR7, CNR1, HIF3A, TCEAL1, FOXO3, INSIG1, PRKCZ, MEF2A, BTK, P4HB, ATR, SRCIN1, EPHA2, CCNL1, SKI, HIPK3, MTPN, WWP1, CDKN2B, TACSTD2, PPARG, TACC1, SMAD3, MAD2L1, PADI2, UBE2I, RELA, CDKN1A, ID1, FXN, CHUK, ERBB4, BTRC, NCOR1, MTA1, HNRNPK, BMI1, IGFBP3, NPAS3, EPHA5, MGST2, PIK3R1, RAB1B, HPGD, FOXO4, EYA1, CISH, CAV1, RUNX1, DAPK1, PRKD1, TGFA, TGIF2, CACNB2, FOXJ3, CXCL10, PPP2R5E, WT1, ILK, FADD, PTTG1, TRADD, TIAM1, NF1, PDIA3, RPIA, CPEB2, KDM5B, TNFSF13, HELLS, AXIN2, NPC1

Column: mmc5.xlsx-TotalGO-Unnamed_345
Caption: Multimedia component 5
Genes (194): SETDB1, GRB2, FOXJ3, FUT8, TNFSF11, RHOBTB1, SOX7, HOXA10, LPL, NPEPL1, PTPN2, DICER1, PDE4B, EIF4A1, S100A8, CCL5, CLDN1, BMP2, KDM2B, STMN1, REST, NTRK2, SOD2, RUNX2, MAP3K7, IFNB1, FGF8, DDR1, TP53, ATF3, NODAL, RCAN1, PCBP2, TGIF1, SCAI, CSF1, MAPK8, SPDEF, ITGA6, SLC2A4, MAP2K3, TIA1, CYP2U1, COL3A1, PURA, MITF, MEF2A, OSBPL6, TGFBI, GSTP1, MAGEA2, NOS3, JARID2, NKX3-1, TOB2, IFI27, ROS1, TXNIP, IL25, ESR2, FOXQ1, TRIM32, NOD2, FLOT1, ATG7, FGB, AIP, UBR5, XRCC5, GLI3, IKBKE, PTPRD, ATG4D, CXCR4, ALPK2, LDLR, FXN, NR1I2, ALK, CLTC, TCEAL1, PTX3, JUNB, VEGFA, NF1, HOXA1, GDF5, STK11, NCOA1, NLK, CDKN2A, BMPR2, TTF1, CASP3, MORC3, RBBP8, TRIM24, RPS6KA4, PIK3R1, BMP1, STOML2, RAB27A, PTGS2, PTK2B, SOX6, BRD7, UBE2I, PCDH9, MRE11, RPS7, CDK1, MTA1, HMGCR, OTUB1, WNT1, RFX6, CRTC1, KLF12, ARID1A, DR1, RUNX1, RECK, PITX1, BAMBI, ENG, SPP1, SMARCA4, TAF9B, SYNCRIP, PRKCH, COL4A1, TAP1, MAP3K5, PRKCZ, NR4A3, PDHA1, MYLIP, NR3C2, FBN1, RICTOR, TNF, BECN1, SYK, CPEB4, EN2, ABCB1, RASGRP1, PLAU, PDIA3, DAPK1, HOXA9, SRGAP1, NR5A2, ESRRA, SPIN1, AKT2, RAD52, PTEN, METTL3, NOB1, IGF1, RAB5A, TP73, CCNE2, RAD21, PKN2, NTF3, TPM1, KDM3A, PICALM, STAT6, PRDX6, SIVA1, CD276, CYBB, BNIP2, FOXP3, SND1, SOCS2, PAK1, FGFR2, PLAUR, HELLS, SET, HIF3A, CCL7, RHOA, HPGD, MUC1, FOXM1, HSPA1B, TOPORS, SNCA, TLR4

Column: mmc5.xlsx-TotalGO-Unnamed_346
Caption: Multimedia component 5
Genes (188): RAB18, HSPA1B, STC2, ACTR2, TAB2, SECISBP2, IKBKB, JAK2, IL25, SRF, LIN28B, CYBB, ING5, PRKCE, SUFU, PTPRD, HNF4G, BRMS1, OTUD7B, RASSF1, MYB, EYA1, TP73, PTGER4, MATR3, TLR3, HDAC8, UBA7, PAX6, HDAC6, YWHAZ, RUNX3, MARCKS, CUL2, ZFPM2, ALCAM, DUSP10, MGMT, COXFA4, RICTOR, VEGFC, GRB10, HECTD2, NOTCH1, SIX2, MARF1, CASP8, MEF2C, PRKACB, RPS6KA4, HDAC2, FASLG, CREB1, SRC, INTS6, TNIP2, ERBB4, SREBF1, BECN1, NCOA3, HDAC9, ARNT, FURIN, PDCD10, MTSS1, SKI, KLF4, CERS2, HIF3A, NR1H4, PPP1R10, CHUK, CIT, RUNX1, PPP2R1B, KIF26B, RPS7, CARM1, SP1, MITF, NCAM1, BMI1, CXCR4, GAS1, CCND3, EPHA2, CRKL, HNF4A, AGO1, SYCP1, CBX4, SETD2, LNX2, BRCA1, HIPK3, SPP1, PPARA, ADCY9, FASTK, IMPDH1, PIK3CG, DNMT1, S100A8, TLR7, TBXT, CDH2, DEFB1, RET, FOXP3, CCNE2, SND1, POLE3, FOXN3, S100A9, ABCB9, TCEAL1, BRD7, GRB2, NOD2, FXN, ACTG1, TNFSF12, MRGPRF, MAP4K4, PTX3, DNMT3B, FKBP1B, ZFYVE9, UGT2B17, SFRP4, ANG, SMAD4, PIK3CD, SIVA1, MEPE, WT1, DVL1, PTP4A3, IRS2, STAT1, NFATC3, MAGEA2, IGF1R, NPAT, IFI27, JAZF1, RAC1, IL34, NTRK3, ZNF254, FBN1, BMPR1B, NR4A3, PROP1, PTPN2, MFAP4, XRCC2, CTNNB1, KIT, RARB, ARL6IP5, TTF1, IL17A, RAB1A, CCL7, BMPR2, SPIN1, LGALS9, SMAD3, SOCS6, LIN28A, PDCD4, PTPN1, RERE, NRAS, RHOA, BMP7, CAV1, XRCC5, CCR1, IL10, TPM1, BRCA2, DMTF1, RAD50, RHOBTB1, TNFSF13B, MTTP

Column: mmc5.xlsx-TotalGO-Unnamed_347
Caption: Multimedia component 5
Genes (182): DDAH1, AGO4, FBXO31, LEF1, PSIP1, KSR1, FAS, ATM, ITGA6, TFEB, ITPR1, CCNA2, LIN7C, BACH1, HOXB3, PPP1CC, HOXA9, DUSP2, PRKCZ, RNF2, ERBB2, PTX3, SPRED1, PLAUR, NCSTN, BTRC, ITGB1, DMTF1, TBXT, BCL6, PKN2, CCDC88A, CARM1, ING4, TGM2, ID1, RAX, TET1, ZEB1, SRGAP2, INPP5F, BMPR1A, HMGB1, FAF1, PRDX3, CCR6, CD44, ARF4, CHD4, HSPA8, APOA5, SRCIN1, COPS8, CALCR, KCNH1, NEO1, MAPK8, CAV1, ETS1, ACSL4, RBFOX2, KLF12, RAD50, HNRNPA3, VLDLR, HNRNPK, KLK6, RBBP8, FCGR2B, DNMT3B, RAB14, GPS1, NPAS3, IL6, PCNA, COL3A1, PDLIM5, DAPK1, NOS3, PTCH1, JAK2, NET1, PPARG, VEGFA, DOCK1, GNAI1, RXRA, CREB1, CASP8, NR4A2, SHC1, FRAT1, TNFRSF12A, SPRY3, FOXO3, GPD1, TAB3, APAF1, FOXC1, NBN, SIRT7, SP1, RHO, JAK1, SIVA1, ETS2, NOD2, THRB, TGFB2, PRKD1, NPNT, HNF4A, KLF4, NFKBIB, FMOD, SYK, ARPC5, DNMT1, FLOT1, GNA13, TP53INP1, FOXO4, DHFR, IRS1, BCL2L11, ACVR1B, E2F1, ST3GAL1, NCAM1, ZFP36, SYNCRIP, SLC2A4, SKI, HIPK1, IL10, IKBKB, CCN2, SH2B1, ATF4, SPIN1, CDK1, FOSL1, HDAC6, MAP2K7, SSX2IP, PAX6, ARIH2, IQGAP1, BMP7, TACC3, SREBF1, TNKS2, ILF3, GATA6, EPHA2, TRIM8, ENG, STAT1, CTNNB1, PBRM1, ADCY6, SET, TP73, CHEK1, RFX6, ANK2, IGFBP3, AR, SAP30L, S100A9, ANXA1, TLR3, CPEB3, GREM1, MSC, PDCD10, KLF15, SOX2, NFATC3, CYBB, CDK19, ITCH

Column: mmc5.xlsx-TotalGO-Unnamed_348
Caption: Multimedia component 5
Genes (182): TNF, ITGB1, XIAP, NF1, ITCH, ING1, FOXN3, ESR2, RAB1A, ARID2, ANO1, TCF7, NKX3-1, MAP3K1, CDKN1C, ATG7, NR4A2, SDC4, BCL10, FZD3, JUNB, ZEB1, HSPG2, YWHAG, BCL11A, FOXQ1, SP1, IGF2, RAX, SOD2, NEFL, HIF1AN, FASTK, CREBZF, FGF8, KDM2A, ID1, RBL1, PBRM1, PTPRF, ANXA1, YOD1, BCL2, ARIH2, TCF12, KLF13, TLR4, SSX2IP, RAD21, SKI, MTA2, MTA1, HMGCR, GRB2, HIVEP2, INPP5D, PLAUR, STAT5A, FGG, CXCL12, OXTR, PIEZO1, HLA-G, COL4A2, ESR1, PAM, GNAI3, ADAMTS9, ARHGAP19, CENPF, MYD88, EGF, CRTC1, CASP8, NLK, BCL2L11, NPC1, SEC24D, MTPN, CCL20, SOCS2, CDH5, RASSF5, ATF3, UBE2I, CLTC, UBE2C, TOMM20, NR1H3, HPGD, IL13RA1, NKD1, PIK3CB, NFATC3, IMPDH2, HNRNPA1, TRIM68, KREMEN2, KDM3A, DAXX, PPP1R10, RPS7, CCL7, SHC1, TRAF6, CPT1A, AR, EPHA5, ROCK1, SIRT7, MACC1, CAMK2D, MCM8, REST, LGALS9, FOXP3, WWC1, GNAI2, SFPQ, RASGRP1, DNM1L, RCAN1, YAP1, PRKCZ, AGO1, SFRP2, TNFRSF12A, PRDX3, SDCBP2, PRAP1, ATG5, JAK2, MRE11, ULK1, JMY, ANGPTL4, TBK1, METTL3, HSPA8, LEFTY1, MTOR, NR2E1, PTP4A3, NFKBIB, REL, LGR4, IFNAR1, DRD1, TBC1D14, HMGB2, SYNCRIP, FOXO3, LOXL2, PEA15, FOXP1, DVL1, JAK1, PBX2, SSRP1, MSI2, MN1, DR1, MAPK7, MAFB, KDM2B, SREBF1, UPF2, ILK, HIF3A, BMP2, LHCGR, PRKAA1, CD40, DAPK3, CXCL5, DEK, SH2B1, SMAD3, XRCC2, NPAS3, TRPS1, GATA3

Column: mmc5.xlsx-TotalGO-Unnamed_349
Caption: Multimedia component 5
Genes (187): FANCA, HNRNPK, FOS, TNFSF13, GPD1, ID1, TAB3, MAD2L1, STOML2, DRD1, SREBF1, EFNA3, PTP4A1, IFIT2, NOS3, ITGA11, EN2, SIX2, PRKCB, ETS1, MMP9, HUWE1, TGFBR2, TRIM24, CACNB3, FURIN, WNT3A, KIT, PBX3, ING4, CYBB, INSIG1, COL3A1, RAB1A, SPRY2, FLOT1, FOXP3, CPEB1, TRPS1, DAPK1, BIRC5, CCL5, PTK2B, NPAS3, PTPN9, TAF10, FGFR1, FGF8, RAD50, METTL3, PROX1, GRIA2, DYRK2, VEGFC, PPM1A, NCOR1, SLC7A6, GATA3, AGO4, IRF5, GRM4, BCL2L11, RHOB, RPL11, INTS6, AGO1, RPS6KA4, TPM1, EI24, BMP7, MMP1, FOXG1, JUN, FMR1, LNX2, INPP5D, TRAF6, TRIM32, EDN1, NPNT, SLC31A1, HMGA2, GNAI2, RUNX3, PDGFB, PDGFA, TP73, SEL1L, ABCA1, ERN1, APOA5, TP53, FGA, CAMK2D, NR1I2, HOXB3, GPC3, ROCK1, LLGL1, ANK3, NR0B1, MAP2K1, ONECUT2, CXCL12, EPHA5, CLTC, IL17A, CTNNB1, DAB2, GPNMB, SATB1, HSPG2, ARID2, MEF2A, UBE2I, PCBP2, SOCS1, APAF1, CARD11, PRKD1, TAP1, UBE2C, BMP2, GSTP1, WWP1, WNT4, VLDLR, CCR1, ELF5, TFRC, CCN1, DVL1, POMC, IRAK1, HMGB1, CHEK1, FOXE1, SKP2, NCOR2, FGFR3, SETD2, MAFB, FOXC1, PLXNB1, DKK3, VDAC1, PRDX3, NR4A3, MITF, MICA, UPF2, MAP3K7, TBXT, ZNF652, MTOR, SPRED1, SEMA4D, EGLN1, NFATC2IP, REL, CDK6, TGIF2, VSNL1, UBA7, ECM1, HIF3A, TRADD, MAP4K4, ANAPC1, PCNA, SIRT7, RARB, PAK1, TOPORS, ZNF248, FZD5, POSTN, ANXA1, PTPN2, SOD1, PRKAR1A, JAK2, FAF1, LRIF1, TBK1, POU2F1, MYO1D

Column: mmc5.xlsx-TotalGO-Unnamed_350
Caption: Multimedia component 5
Genes (188): SIAH1, PRKAR1A, CBX4, TRIM71, JAK3, STOML2, ATF6, ARNT, PTHLH, TACC3, HNF4A, RHOA, ACTR2, ETS2, POLR1H, NET1, MT-CO2, HMGA2, IRF7, CEBPB, IGF2BP1, SH3PXD2A, ZNF248, TMEM64, DNMT1, FADD, UCP2, CREG1, FRZB, HOXB3, PTCH1, PBX3, TBK1, SKI, HIF1AN, ATR, DET1, OSTF1, AXIN2, EDN1, PCNA, JARID2, ITIH5, KREMEN2, MAP3K12, MTA1, ZNF254, DUSP10, SRCIN1, SPRED1, HNRNPD, FSTL1, ALOX5, MEIS1, PITX1, HPSE, FOXP3, NR4A2, DEFB1, FUT8, CSF1, MYADM, MMP3, MAPK7, BRCA1, AXL, RASSF2, ITPR1, ICOSLG, ZNF217, NPNT, TAB3, TLE4, BMP7, MAP3K5, DVL1, GPC3, CREB1, MEN1, ADAM9, TP73, SIRT7, SPDEF, TACC1, RBBP4, GPNMB, GPD1, IL17RB, SLC26A3, BTK, TNFSF11, FASTK, SOCS3, CRTC1, RAD50, PRKCD, HUWE1, RICTOR, SCO2, ANLN, RASA1, MYL9, HDAC9, EMP3, CYP7A1, CEP83, CEMIP2, PDGFB, MAPK9, PTK2B, MTSS1, CTNNBIP1, ATG5, SMURF1, MYCN, ITCH, FOXO1, PRKACB, MMP1, HOMEZ, CTNNB1, TAF9B, NOB1, FBXO11, HDAC2, NRAS, IRS1, DR1, SLC34A2, H2AX, MAFB, LDHA, FXN, PDCD10, ZFPM2, MECP2, CAV1, FGFR3, ERBB4, HDAC1, GSK3B, CASP8, IGF2, TRIM11, ADAR, GLI3, HMGB2, COL5A2, HRAS, BMPR2, FCGR2B, CASP3, COL4A2, IRF2, ESR2, PDLIM7, GATA3, TAX1BP1, CXCL8, SRR, MT1M, HNRNPK, NR1I2, MDM4, SAP30L, PRKDC, PRKD1, NPAT, CHD4, MYC, ABL1, NFIB, ULK1, SLC6A6, TTF1, RDX, HMGA1, BRAP, COL10A1, ARHGEF2, PTEN, TP53INP1, STIM1, METTL3, ATG7, TSPYL2, LIMK1, GREM1

Column: mmc5.xlsx-TotalGO-Unnamed_351
Caption: Multimedia component 5
Genes (180): IRF4, ACVR1B, AIP, GSK3B, HSPA8, NR0B1, CAMK2D, SHC1, RPL11, PSMG1, CDC7, ERBB2, KDM2B, GRB10, MYLIP, POU4F2, SOX2, IGF2, PPM1D, MAP3K9, ANXA2, ANO1, SNX19, DAB2, ATF3, FXN, ACKR3, ATM, MAP2K3, MAP2K7, BMI1, ARHGEF2, CCNL1, IGF1, PIK3CG, SCAI, SH3PXD2A, NTRK3, SMAD5, ONECUT2, SPHK1, IFITM5, SATB2, PSAP, STK4, SRF, PTHLH, RELA, ELF4, ETS2, IL13, PTPN1, RAB5B, FMR1, ZNF254, YWHAG, RAD21, FADD, SFPQ, KDM5B, INSIG1, YWHAZ, MT-CO2, SIX2, TLR3, CPEB3, HNRNPK, PDCD10, SPRY2, HDAC1, PRKCD, POLE3, MYCBP, FOXO1, KLF4, IL6R, PBX3, LGR4, FGF8, PRDX3, NOS3, FEN1, SPIN1, CREB5, HDGF, SMAD4, PLXNB1, BCAR1, RAN, PURA, VEGFA, STK11, ACTG1, BIRC5, PCNA, CDKN1A, ALK, CHD4, TGFBR1, ANG, MTA1, INHBB, MARCKS, EYA1, MXI1, BRCA2, P4HB, ILK, HK2, MECP2, TNFAIP3, GLI3, SND1, FUT4, ILF2, GATA3, TRIM32, PDGFB, MYB, SLC6A3, SOX7, TAB3, GDNF, CNR1, FCGR2B, MAD2L1, CD151, XIAP, CD24, PDGFA, BCL2, DOCK4, AXL, AKT1, ICOSLG, TNFRSF12A, TCF12, CASP3, ARHGAP5, TICAM2, CKB, NR4A2, SOCS3, MCM8, RXRA, DRD1, NFKBIB, PIK3CB, CDKN2A, TBC1D2, MTDH, DICER1, MEF2C, PTP4A1, DACT3, SPRED2, RAD50, TGFB2, ASZ1, CCR6, SKI, FGFR2, CDH2, TSPAN1, HNRNPD, TAF9B, RPS6KA4, PIK3CD, GADD45A, PLK1, EDN1, STAT1, ARHGAP26, TP73, HIPK1, SMARCA4, SOX6, HDAC6, GAS1, SYK

Column: mmc5.xlsx-TotalGO-Unnamed_352
Caption: Multimedia component 5
Genes (178): SCAI, HMGB1, FGFRL1, BAMBI, HSF2, NEFL, EDN1, LIN28B, SMARCA4, SYCP1, NLN, ERCC2, HSPG2, ITGB1, FGFR2, ING4, COPS5, DNMT1, RBBP4, CDC14A, ROS1, HMGA2, DVL1, APP, LCOR, OXTR, SMAD3, NOS3, FBXW7, KSR1, CRTC1, ACVR1B, ARHGEF19, IFNAR1, MTA2, METTL3, TGFA, PRDX3, TFAP2A, TNKS2, ITGA11, ATF4, HDAC8, CISH, FGG, UBE2C, HNF4G, NBN, ATF3, TBK1, PDGFB, HPGD, PRKCD, IL25, BCL6, KDM2B, ACTR2, SOX7, CEMIP, PCBP1, STAT6, WNT4, AMFR, ARNT, SFPQ, ALK, DAPK3, RAX, FZD6, CASR, ERN1, PRKDC, NLK, SPRY4, SKI, GFRA3, PKN2, FOXQ1, IFNB1, GNAI2, UBE2A, PSAP, CYBB, PIK3C2A, COL4A1, CDH5, MGMT, SHC1, GNAI1, XRCC5, STAT1, SLITRK1, BCL2, PDCD4, PA2G4, SPP1, WT1, ACTB, CREBZF, FASN, TP73, DMD, GATA3, FMOD, SMAD5, JPH2, ID1, TAB2, CHD4, STK11, FADD, PRKCB, TAF9B, SND1, SNCA, PCNA, RAC1, ESRRA, TRAPPC2, PROP1, NR1H4, PGR, FOXO1, FGFR1, MUC1, AR, TAF10, TOB2, DAB2, JAK3, BRMS1, KLF11, MYB, CDX2, STX16, BRCA1, PAK2, TTK, KLF15, RET, GREM1, BBC3, PIK3CD, BMAL1, MTPN, HNRNPA1, FOXO4, PTPN11, RXRA, TRAK1, SH3GL2, UHRF1, HDAC6, CAPRIN1, BMPR1A, GATA6, ROCK1, PTPN14, RASSF2, AKT1, IL10, SRGAP2, QKI, ZEB1, MED13, SOX6, CHRM1, SSX2IP, MAGI2, COL4A2, RAB5A, FLOT1, FOXP1, MYLK, FURIN, RPS6KA4, ITGB3, SPRED1

Column: mmc5.xlsx-TotalGO-Unnamed_353
Caption: Multimedia component 5
Genes (183): MYB, SPHK1, IL10, NRP2, RBFOX2, ATF3, RAX, HIF3A, POLR1H, FGFR1, TGFBR2, CAV1, MAP2K3, IFT38, ACVR1B, RXRA, KLF6, ATG4D, PTK2, DAPK3, FASTK, MEF2D, FBN1, E2F1, CPT1A, DTL, IKBKE, MAPK9, HOMEZ, CTNNB1, SFPQ, SRC, MBNL3, VEGFA, SKI, TLR7, IRAK1, FOXO1, HDAC8, WT1, LDLR, PRKDC, TIA1, SOX6, SH3GL2, SELE, ADCY6, IRF5, APAF1, MGMT, DOCK1, FCGR2B, PPIB, CDKN1A, SPRED1, SNAI2, PAX6, PBX2, HIF1AN, SOD1, HNF4G, THRB, PDGFB, CTBP1, ZNRF3, ADAR, TP73, E2F2, ROBO1, SPRY2, BMAL1, RET, VAMP2, DOCK3, TCF4, SIVA1, TFRC, AKT2, ULK1, BTK, SREBF1, RASSF2, GATA3, NPC1, SMARCA4, IL12A, NFIA, ZEB1, EDN1, TFEB, SMAD5, PICALM, TREM2, S100A8, COL10A1, INPP5D, TFAP2A, CARD10, EGFR, SPP1, PPARA, NFYC, CD40, ARID2, FANCA, HNRNPD, UPF2, NR3C2, FOXP3, PRKD1, MEN1, PRDX6, TTF1, SSX2IP, PGR, TBXT, S1PR1, GSK3B, MYC, BRCA2, CDK8, TCF7L1, TNFSF11, NTF3, SPIN1, PPP1R10, CYP2J2, SERPINB9, QKI, MYO1D, MYADM, KLF12, TET1, COL5A1, PTPN1, PLS1, HSPA1B, ANK2, METTL3, HDAC1, ESRRA, RICTOR, SUFU, MTOR, SFRP4, CDK1, PRKCD, FAS, IL17A, TOPORS, MMP3, MAP3K1, JMY, BMP1, MN1, WNT7A, TRIM24, EI24, TRIM8, SOX7, ONECUT2, ETS1, CDC42, ABCA1, DMD, RHO, PODXL, CXCL8, ADAMTS6, ARL6IP5, CRKL, BMP2, PRKCH, NR0B1, RUNX1, POSTN, TRAF6, RPTOR, ELMO2, PTGS2, DAXX, IGF2, CLDN1
